Source: Rummagene, which extracts columns of genes from supplementary tables. Genes are given as human symbols even where the study used another organism, and not in the table's order.

Genes (26): AHSG, C3, CADM3, CAST, CCL18, CD36, CNDP1, DSC2, EPHA5, FABP3, FGG, IGFBP5, IL1R1, IL7R, LEP, LEPR, LGALS3BP, MMP10, NBL1, PLXNB2, PRSS1, SELE, SERPINF1, SLPI, TPM1, UBE2G2
Column: 41467_2025_57044_MOESM1_ESM.pdf-1-Unnamed_0

Paper: PMC11836283
